Paper: PMC3471654
Gene lists read by software from the paper's tables and supplementary files (Rummagene). Names were converted to human gene symbols, whatever the organism studied; row order is not kept.

Column: v1.xml-Table_1-Gene
Genes (5): PBRM1, VHL, MET, FLCN, FH
